Paper: PMC3270885
Gene lists read by software from the paper's tables and supplementary files (Rummagene). Names were converted to human gene symbols, whatever the organism studied; row order is not kept.

Column: v1.xml-Table_1-ANTIGEN
Genes (17): LGALS14, BTK, NCBP2, GATD1, CEND1, XRCC4, CDC37, CARF, KCNAB1, PGD, NIF3L1, GOSR1, ASPA, GFAP, ALDH16A1, CTNNA1, GSTA3
